Gene lists read by software from the paper's tables and supplementary files (Rummagene). Names were converted to human gene symbols, whatever the organism studied; row order is not kept.

Genes (344): ABCB1, ABCC5, ABCF2, ACSBG1, ACTRT3, ADORA2B, AGBL2, AKAP8, AKT1S1, ALOX15B, ALX1, ALYREF, AMBN, ANKRD12, ANKRD13C, ANKRD35, ANXA2R, ARGFX, ARL4D, ARRDC2, ART3, ATG13, ATG2A, ATG3, ATG9B, ATP6V1E1, ATRIP, BAIAP2L2, BAMBI, BECN2, BICDL1, BIK, BRDT, BTK, BTLA, BZW1, C1orf162, C8orf33, C9orf85, CBLN1, CCDC62, CCK, CCNA1, CCNE1, CCNE2, CCNF, CCNQ, CD14, CENPF, CEP85L, CHMP1A, CHRNB3, CLGN, CLK4, CLPB, CNPY4, CORO1A, COX6B2, CPHXL, CREG1, CREM, CRHBP, CRP, CTSF, CUL2, CXCL13, CYP4F2, CYTH3, DBR1, DDIT3, DGKH, DHDDS, DHX34, DIS3L, DLX2, DLX5, DNAJB12, DPH2, DPRX, DRAM1, DUSP12, DUXA, DUXB, EDARADD, EID3, EIF4A3, EIF4G1, EIF5, FAM151A, FAM162B, FAM43A, FAM89A, FASTKD5, FBXL12, FBXW7, FERMT3, FGA, FOXG1, FOXR1, FRMD8, FUT4, GADD45B, GALP, GATA6, GBA3, GBX2, GCM2, GCNA, GCNT4, GDAP2, GDPD1, GINS3, GIP, GIPR, GLUL, GNRH1, GPATCH3, GPHRB, GPR155, GRSF1, H2AC11, H2AC6, H2AC8, H2AZ1, H2BC11, H2BC17, H2BC5, H3-5, H3-7, H3C6, H3Y1, H4C4, HDHD3, HES2, HIPK3, HJV, HMOX1, IER3, IER5, IL13RA2, IL20RB, IMPDH1, INSM1, IRF4, IRX5, ISL2, ITGA2B, ITPRIPL2, KAT2B, KDM4E, KHDC1L, KITLG, KLF17, KLF3, KLHL11, KMT5A, LARP1B, LCMT2, LEUTX, LFNG, LRP2BP, LSG1, LYSMD4, LZIC, MAGEA11, MAPK1, MAST2, MAST3, MBD3L2, MBD3L2B, MED4, MED7, MED9, MEX3B, MFSD11, MFSD2A, MOSPD1, MPC1L, MRLN, MROH1, MRPS23, MRTO4, MTMR14, NABP1, NANOGNB, NFATC2IP, NLRC4, NMNAT1, NOL9, NR4A2, NUP155, NXF1, OR2B6, OVOL1, PCDH8, PDS5A, PFKFB3, PHOSPHO1, PHOX2A, PIK3R4, PLSCR4, PLVAP, PNP, PNRC1, POLR2F, POLR3C, POLR3H, PQBP1, PRAMEF17, PRAMEF18, PRAMEF19, PRAMEF20, PRR20G, PRR23B, PSORS1C2, RB1CC1, RBM28, RBMXL3, RBP7, RFPL1, RFPL2, RFPL4B, RHOB, RMND1, RMP24, RNF125, RNF151, RNF19B, RNF227, RPGRIP1, RPP25, RRP9, SAMD8, SCN4A, SCNM1, SCO1, SERTAD1, SERTAD3, SFTPD, SGPP1, SHPK, SHQ1, SLC16A1, SLC16A6, SLC25A18, SLC25A35, SLC25A44, SLC2A3, SLC34A2, SLC35F2, SLC36A2, SLC44A5, SLC60A2, SLC66A2, SLC6A8, SMIM10L2B, SMIM40, SNF8, SNUPN, SNX16, SOAT2, SOX15, SPATA31H1, SPG7, SPHK1, SPMAP2, SPRYD3, ST3GAL2, STYX, SYCP1, TAC1, TAF11L14, TAF13, TAF7L, TAS1R1, TBCE, TBL3, TCF24, TCHH, TCN2, TCTA, TEFM, TEX11, TFAP2C, TFB2M, TFIP11, THEMIS2, THOC5, TIMM8A, TOE1, TOR1B, TPRX1, TPRX2, TRAPPC8, TRH, TRIM43, TRIM60, TRIM75, TRIR, TRPM6, TRRAP, TSKS, TUBA3D, TUBA3E, TUBB4B, U2SURP, ULK2, USP7, VMO1, VPS37D, WDR43, WDR45, WDR47, WDR73, WDR74, WNK3, WNT16, YIPF4, YPEL2, ZFYVE19, ZIM3, ZMYM1, ZNF100, ZNF114, ZNF266, ZNF268, ZNF273, ZNF280A, ZNF296, ZNF347, ZNF408, ZNF432, ZNF473, ZNF487, ZNF669, ZNF679, ZNF681, ZNF701, ZNF724, ZNF728, ZNF823, ZSCAN32, ZSCAN4, ZSCAN5B
Column: 41467_2026_68388_MOESM4_ESM.xlsx-fig3g-up-regulated_gene_expression_in_OTX2-KO_8CLCs; 41467_2026_68388_MOESM4_ESM.xlsx-fig3g-up-regulated_gene_expression_in_8C_Morula_stages_of_human_embryos

Paper: PMC12909843
